Gene lists read by software from the paper's tables and supplementary files (Rummagene). Names were converted to human gene symbols, whatever the organism studied; row order is not kept.

Genes (6): DOCK9, MPDZ, FNDC3B, POLG, TGFBI, IPO5
Column: joph2022-9991910.nxml--Gene
Caption: **Table 3**  The characteristics of 8 patients carrying the nine novel mutationsFNDC3BCOL4A4IPO5MPDZPOLGDOCK9ZNF469TGFBI

Paper: PMC8853779
